Source: Rummagene, which extracts columns of genes from supplementary tables. Genes are given as human symbols even where the study used another organism, and not in the table's order.

Genes (5): ATM, BRCA2, PALB2, CHEK2, BRCA1
Column: 42003_2024_6995_MOESM1_ESM.pdf-4-Gene

Paper: PMC11464688
